Paper: PMC5231914
Gene lists read by software from the paper's tables and supplementary files (Rummagene). Names were converted to human gene symbols, whatever the organism studied; row order is not kept.

Column: apps.1600106.nxml--Locus; apps.1600106.nxml--Unnamed_0
Caption: congeneric species. These loci revealed high levels of polymorphism and observed and expected heterozygosities (**Table 3**)  Characterization of the 16 polymorphic microsatellite loci developed for Rhododendron ovatum in R. simsii.aMYH2MYH3MYH4MYH5MYH6MYH7MYH8MYH9MYH10MYH11MYH12MYH13MYH14MYH15MYH16MYH17
Genes (13): MYH10, MYH11, MYH13, MYH14, MYH15, MYH2, MYH3, MYH4, MYH6, MYH7, MYH8, MYH9, MYO5A
